Gene lists read by software from the paper's tables and supplementary files (Rummagene). Names were converted to human gene symbols, whatever the organism studied; row order is not kept.

Genes (33): CACNA1A, NOTCH2NLC, ATXN1, CSTB, HTT, STARD7, ZFHX3, AR, PABPN1, BEAN1, JPH3, MARCHF6, ATXN7, THAP11, DAB1, FXN, FMR1, ATXN10, SAMD12, ATXN2, RFC1, FGF14, NOP56, LRP12, DMPK, ATXN3, TAF1, GIPC1, YEATS2, TNRC6A, ATN1, PPP2R2B, TBP
Column: pn-25-3.nxml-Table_1-Gene

Paper: PMC12128761
